Paper: PMC5174796
Source: Rummagene, which extracts columns of genes from supplementary tables. Genes are given as human symbols even where the study used another organism, and not in the table's order.

Column: lupus-2016-000183.nxml--Unnamed_3
Caption: (FDR q<0.05) after adjusting for disease duration, population substructure and peripheral blood cell heterogeneity (**table 2**)  Differentially methylated CpG sites associated with nephritis in women with SLEGene(s)HELZ2CORO7CASQ2IFI44DDX60FKBP5; LOC285847HIF3AIFIT1No gene within 5 kbIL6RMIR-29B-2†, LOC148696†PRR4SLC6A6METTL7A‡MLLT3RSAD2
Genes (13): CASQ2 CORO7 DDX60 HELZ2 HIF3A IFI44 IFIT1 IL6R MLLT3 PRR4 RSAD2 SLC6A6 TMT1A
